Paper: PMC11916604
Gene lists read by software from the paper's tables and supplementary files (Rummagene). Names were converted to human gene symbols, whatever the organism studied; row order is not kept.

Column: KJM2-32-165.nxml-Table_2-Gene_symbol
Genes (97): A2M, ACSL4, ACSM1, ADGRG2, APOBEC3C, BACE2, CCL20, CD24, CDH6, CDHR2, CDS1, CFTR, CHEK2, CHST9, CLIP4, CXCL6, CXXC1, DCDC2, DTNA, ELF3, ENPP2, ENPP5, EPCAM, EZR, F2RL1, FABP4, FAM111B, FAM169A, FAT1, GCNT4, GDF15, GGTLC2, GLS, GLS2, GOLM1, GPC3, GPRIN3, GPX2, HKDC1, HSPA4L, HTRA1, ID4, IFI30, IFI6, IL32, ITGA2, JAG1, LAMA2, LGALS3, LGALS3BP, LIPH, LIPI, LOXL4, LRRC1, LUM, LXN, MMP7, MOXD1, MVP, MX1, NCKAP1L, NEDD4L, NQO1, OAS2, OSMR, PIP4P2, PLA2G2A, POF1B, PTGFRN, RASD1, RASSF3, RASSF5, SEL1L3, SGPP1, SLC12A2, SLC22A15, SLC35C1, SLC38A1, SLC6A11, SLPI, SORT1, SPP1, SPTBN1, STAT1, TGM2, TIMP1, TMEM45B, TMEM87B, TMPRSS3, TMPRSS4, TSPAN8, TTC9, TUSC3, TYMS, UBASH3A, UPP2, ZNF215

Column: KJM2-32-165.nxml-Table_3-Gene_symbol
Genes (57): ABCC9, ACSM3, ADCY10, ASPA, BBOX1, BCHE, CCDC144A, CECR2, CFHR3, CNDP1, CTNNA3, CYP1A1, CYP1A2, CYP2C19, CYP4A11, CYP4A22, CYP7A1, DHRS2, ENPP3, EPHX2, FAM151A, GPAM, HSD17B14, IDO2, IL1RAP, JAKMIP2, KCNJ3, KCNN2, LGSN, LIPC, LPA, LRRTM3, MAP2K6, MME, MMP12, MT1G, NAALAD2, NCAM2, OAT, PCOLCE2, PHOX2A, PPP1R1A, PTPRD, PTPRS, RANBP3L, SLC16A10, SLC17A2, SLC34A1, SLC5A12, SLCO1B3, SLITRK3, SLITRK6, SRD5A2, STEAP1, SULT1E1, TRIM55, TULP3

Column: KJM2-32-165.nxml-Table_4-Gene_symbol
Genes (18): A2M, CCL20, CD24, CXCL6, ELF3, IL1RAP, IL32, ITGA2, JAG1, LGALS3, LGALS3BP, MX1, NCKAP1L, OAS2, OSMR, RASSF5, SPP1, UBASH3A

Column: KJM2-32-165.nxml-Table_5-Gene_symbol
Genes (22): APOBEC3C, CDH6, CHEK2, CHST9, EZR, FAT1, GDF15, GPC3, HTRA1, IFI6, LIPH, LOXL4, LUM, MMP12, MMP7, MVP, PTPRD, PTPRS, RASD1, SORT1, TGM2, TSPAN8

Column: KJM2-32-165.nxml-Table_6-Gene_symbol
Genes (8): CDHR2, ENPP2, STEAP1, TMPRSS3, TMPRSS4, TTC9, TUSC3, TYMS
